Paper: PMC7862568
Source: Rummagene, which extracts columns of genes from supplementary tables. Genes are given as human symbols even where the study used another organism, and not in the table's order.

Column: fcell-08-596783.nxml--Gene_name
Caption: were described previously (Chen et al., 2018). The primer sequences used are shown in **Table 1**  Sequences of primers for quantitative real-time polymerase chain reactionRUNX2OSXCOL1A1VEGFCD31EmcnGAPDH
Genes (5): VEGFA COL1A1 RUNX2 PECAM1 GAPDH
